Paper: PMC9592199
Source: Rummagene, which extracts columns of genes from supplementary tables. Genes are given as human symbols even where the study used another organism, and not in the table's order.

Column: 1487903.f1.doc-1-Common_Name
Caption: Figure S1: The chemical structures of 95 identified compounds. Figure S2: The MS/MS spectrum of marmesin in positive ion mode and probable fragmentation pathway. Figure S3: The MS/MS spectrum of murralongin in positive ion mode and probable fragmentation pathway. Figure S4: The MS/MS spectrum of nitidine in positive ion mode and probable fragmentation pathway. Figure S5: The MS/MS spectrum of costunolide in positive ion mode and probable fragmentation pathway. Figure S6: The MS/MS spectrum of scutellarin in positive ion mode and probable fragmentation pathway. Figure S7: The MS/MS spectrum of guanine in positive ion mode and probable fragmentation pathway. Figure S8: The MS/MS spectrum of acteoside in negative ion mode and probable fragmentation pathway. Figure S9: The MS/MS spectrum of albiflorin in positive ion mode and probable fragmentation pathway. Figure S10: The MS/MS spectrum of 2,6-bis(4-ethylphenyl)perhydro-1,3,5,7-tetraoxanaphth-4-ylethane-1,2-diol in positive ion mode and probable fragmentation pathway. Table S1: Abbreviated names of 95 identified compounds. Table S2: Information of the core targets  Click here for additional data file
Genes (17): AKT1, AR, EGFR, ERBB2, HRAS, HSP90AA1, IL6, JUN, MAPK1, MAPK14, MAPK3, MAPK8, NFKB1, SRC, STAT3, TNF, VEGFA
